Source: Rummagene, which extracts columns of genes from supplementary tables. Genes are given as human symbols even where the study used another organism, and not in the table's order.

Genes (248): SINHCAF, PTPN1, RPL35A, PFN1, GPR132, TXN, RAB10, AOC1, CD80, CFLAR, SLCO5A1, SEMA7A, PPM1K, CLPTM1, NUAK2, TRIP10, CXCL9, BTG1, ALDH2, BCL2L11, NDE1, CFP, TREML1, ARHGAP10, CYTIP, RPS27A, TTF2, RAB11FIP1, TRAFD1, RPS27L, SYNGR2, TLCD5, SLC1A2, NIBAN1, IRF4, NABP1, P2RY10, NAV1, BASP1, ACHE, GPBP1, IL2RG, CD200, SYNPO2, ANXA3, TUBA1C, IL15, SLC22A23, BTN2A2, TNNT2, NET1, ADAM12, IDO2, ARAP2, RAB30, P2RY8, BIRC3, LRRK1, TUBB2B, CDKN1A, VDAC2, GCSAM, RFTN1, SNN, MYO1G, GPR157, MARCKS, ENO3, TNFAIP2, LCP1, TMSB10, TBC1D8, LAD1, RAB8B, GPX4, DAPP1, EBI3, STRIP2, SNX11, ARHGAP22, TUBB6, RPL10, USP12, CCDC28B, PRAME, ACTB, ARL6IP5, HOPX, EEF1A1, CEP350, ATP11C, CHST7, CASP7, ENOX1, BIRC2, ABCC4, ACTG1, B2M, ZDHHC18, SUB1, WNT5B, HMGN3, GRAMD1A, MACROH2A2, IL7R, TRADD, CCR7, FNBP1, FBXO27, PLEKHG1, PTGES2, TNIP2, TMCC2, IRF8, PRRG4, CCNG2, CST7, EIF1, PPP1R16B, RNF115, MMD, CRIP1, SPRED2, H6PD, RELB, TFPI2, HINT1, LSP1, GPR137B, MOB1B, CYB5A, LIMCH1, KIF2A, RPL41, KCNN1, CD40, NAA25, CYTH1, REL, PDCD1LG2, CHD3, ANKRD33B, CLEC2D, VOPP1, ZEB1, NMRK1, MYL6, POGLUT1, GSTP1, TNFRSF11B, RASSF4, CD83, TNFAIP8, BET1, NUB1, SIAH2, SOCS2, FSCN1, MAP3K13, HLA-DOB, MAP3K14, OSTF1, GADD45A, TUBB, ST3GAL5, CCL17, BCL2L14, IDO1, IRF1, DUSP5, N4BP2L1, TSPAN13, LY75, RHOF, REPIN1, NECTIN2, TTYH2, ANXA6, KDM2B, CD274, MMP25, TSPAN33, SERPINB1, ANXA7, CYRIA, RAB9A, NRP2, GRSF1, H2AZ1, CEP135, FCHSD2, IL32, CCNI, JAK1, MGLL, IL12B, LRRFIP2, UVRAG, FLT3, EDARADD, YWHAQ, PPA1, BCL2A1, RUFY3, ERICH1, GLS, VAC14, DUSP4, ZNF366, NCCRP1, SLC41A2, PLCL1, TMCC3, TIFAB, ZBTB10, PNRC1, CERS6, CLIC2, MARCKSL1, MREG, LYST, SWAP70, TVP23A, SOCS1, BTLA, CSF2RA, GPR153, PTGIR, GSN, ETV3, TRAF1, FOXO1, AUTS2, NAP1L1, SYNPO, LAMP3, ID2, GABARAPL2, HIVEP1, CIRBP, ANTXR2, HMSD, CCL22, STK4, CCL19, TBC1D4, ANKRD55, NRXN2
Column: media-2.xlsx-imm_21-gene

Genes (200): IL17D, SMC1B, BARX2, ACER2, IQSEC3, CLMP, FOXD4, FAM156A, CNN1, TUBAL3, BAIAP3, CTNNA3, ZNF250, MAP3K15, TAF6L, COL4A5, PRKACG, NPIPB15, ABCB9, LHFPL1, MAGED4B, FDXACB1, IFNA21, FGF20, DEFB118, MB, KLK10, DIRAS2, OR5D14, SLC39A14, DNASE1L2, KDM4E, C16orf96, PABPC5, TP53AIP1, DEFB126, SORBS1, TMEM253, CNTNAP1, NOG, CCDC3, ASXL3, GRAPL, OR6C2, TH, ADAM2, TNMD, KLK5, CIMAP1D, ZNF287, ADM5, SMCO2, SLC5A1, OR3A2, HBD, SLC2A10, COX6B2, F8A2, HAO1, CBLN3, ZNF345, DNMT3B, GFRA4, MFGE8, AMDHD1, HHLA1, PLEKHB1, FSD2, MYH13, OR13J1, AKR1C4, RFX2, TCP11X2, GJA3, PI15, RALYL, KCNA6, FLT3, UBQLN3, KLHL1, PHOSPHO1, PLEKHS1, OR1A2, KRTAP20-3, CDRT15, DEFA1B, CT45A1, CCKBR, CSRNP2, TLL2, ZSWIM3, ESRP2, ZBTB32, PRTG, MSMP, DOC2B, ZNF135, UNC13A, KIR3DL2, MACROD2, LINGO2, RSPO4, SLC25A10, NACC2, CYB5R2, NTRK2, PIK3R2, ZNF521, DAO, MYO1A, SYT10, ACD, CSNK1A1L, TMC1, OR5A2, ZFHX4, LRIT2, BAIAP2L2, CUZD1, TIGD7, TP53TG3C, TEKTL1, TLE2, URAD, CD300LD, MAGED4, ANXA13, OR5T1, OMG, GUCY2D, CYP4F12, OR6C3, MS4A12, GPD1, OR13C2, TTLL6, TTR, MAPRE1, LRRC10, KRTAP5-8, LGALS12, TUBA8, OR10H2, B3GAT1, EXOC3L2, RIPPLY3, OR8S1, POU6F1, C1QTNF4, KRTAP29-1, MTMR7, HS3ST4, BPY2, QRICH2, PDZD7, LGI1, ZNF324, PIR, PRR23D1, GPR50, DEFB127, THNSL1, KRTAP4-3, ANO9, PALM3, TMED6, SERPINB4, MS4A10, OR10G3, COL4A6, DMTN, OR8K1, SGCZ, R3HDML, OR5T3, CT47A10, DEFA5, DLGAP2, UTY, GAGE13, THEM6, DCAF10, CLDN14, OR10Q1, SMIM17, SLC22A24, SERPINB10, BMP2, PPP1R14D, HIPK4, MBD3L1, AKAP4, DUSP26, OR52N4, HOXB4, OR4K2, FAM216B, OPN1MW, ITGA3, ZNF233
Column: media-2.xlsx-imm_22-gene

Genes (250): PLEKHM3, LRRCC1, GCSAM, ASAP1, PARM1, CAMK2D, BTF3, RPS3A, COX5A, SNX3, CDKN2D, RPL30, XCR1, MSL3, NRARP, RAB30, MARCKSL1, PAWR, DGAT2, RPS21, RPL23A, DBN1, IDO1, P2RY14, PPT1, RPL28, MAP4K1, CDK2AP2, RPL10, AIM2, RPS7, FBXO27, TLR10, TSPAN13, CPNE3, RAB32, PDLIM1, C1QBP, PAK3, C1orf162, CD226, SULF2, SLC25A6, RPL4, RPLP1, SERPINF2, HLA-DRA, TXN, ELOVL5, ATG3, SERTAD3, BATF3, ITGB7, ACTB, SERPINB1, RPS2, RPS5, ACTG1, ICAM3, HSDL2, HMGA1, UPF2, LGALS2, PLCD1, SCARF1, SEMA7A, CLIC2, CNN2, RPS24, BASP1, TUBA1A, HLA-DOB, TOX, OXSR1, PPY, NAP1L1, ZNF366, C1orf54, CCDC122, ARPC2, NET1, GPT2, SLCO5A1, RPL21, CLEC9A, RPS6, SUB1, RPL8, LCP1, DNASE1L3, EIF3F, EGLN3, CCDC6, HDAC9, BIRC3, CLCN4, HLA-DQB1, TMEM14A, LIMA1, CPVL, GNG7, EIF6, HLA-DPB1, CCND1, ECE1, ACTR3, MYL6, GNAO1, G3BP2, RPL13A, SERPINB9, ANPEP, ZEB1, SLAMF7, RPS23, UCP2, BCL2L14, FKBP1B, VAC14, PLEKHA5, CADM1, RAB29, GSTP1, RPS13, CSRP1, RPS16, RGS10, TAP2, RPS12, CD74, RGCC, MCOLN2, CCDC126, CYFIP2, TACSTD2, ERICH5, LYRM4, BEND5, DPP4, HLA-DPA1, NEGR1, RPL18A, TAGLN2, TAP1, NAALADL1, TPM3, NDRG2, IRF8, CXCR3, VAV3, BID, CD40, S100A10, PSMB9, ID2, TCEA3, PTP4A2, PPM1J, BTLA, RPL7A, CYP2S1, RPL19, NAV1, LDLRAD4, GPR157, RAB11FIP4, PSTPIP1, ASB2, RUBCNL, DAPP1, RPL22, CD48, EEF1B2, LYZ, SEPTIN6, SLC38A1, PPA1, SNX22, ATP1A1, RPL14, CHN2, RPLP0, REC8, RPL10A, COTL1, ARF6, LSP1, HLA-DRB1, SLC24A4, HSH2D, DUSP4, GYPC, MZT2A, KCNK6, PTPRE, RPS8, RPS18, RAB11FIP1, RNH1, RAB7B, ENSA, KIF16B, LSM6, FCRL6, PABPC1, CST3, C1orf21, LIMD2, SHTN1, IFT20, TSPOAP1, PTK2, RPL27A, TMSB4X, RPS4X, EVL, WDFY4, NUBPL, MPEG1, MAP2K6, ENPP1, CYP2E1, FNBP1, MYCL, HLA-DQA1, NCALD, PPM1M, RHOF, CORO1A, RPSA, CCSER1, RPS14, RPS11, S100B, CFL1, DENND1B, PSME1, ADISSP, TRERF1, RPL5, RPL6, TPMT, AGPAT1, PNMA1, GDI2, CLNK, REPIN1, CALCRL, NAAA, ANXA6
Column: media-2.xlsx-imm_23-gene

Genes (248): RPL8, RPL41, RPL21, RPL39, HLA-DQB1, TXNIP, FCRL1, FCER2, RPL30, RPS16, RPL9, HSPD1, POU2F2, RPL37A, RPS28, FAU, SYK, RPLP0, CRABP2, MS4A1, RALGPS2, IGFBP5, H4C3, HLA-DRB5, RPL7A, ANKRD30A, MGP, CCND1, KDM6B, CLU, RPLP2, KRT18, CYB5A, MEF2C, OSBPL10, RPS29, CD79B, RPL13, MARCHF1, PAX5, SNX2, CD79A, RPL7, NACA, BCAS4, NCOA3, CD22, EZR, MIDN, CD19, DSP, SCIMP, AZGP1, PHACTR1, SMIM22, RPL36, PRKCB, RPL18A, RPS5, RPS4X, RPL27A, LY86, CRACR2B, ST6GAL1, ADIRF, ARHGAP24, RPL22, AGR2, LSM7, BLK, RPS14, DRAM2, RPL23, RPS13, LMO4, EFHD1, RPL32, RPL23A, ORAI2, DHCR24, CYRIA, S100A7, SEMA3C, HLA-DMB, DENND5B, HLA-DQA1, SMAP2, RPL18, PAWR, PDLIM1, CBFA2T3, HES1, TNFRSF13B, CD74, LYL1, HLA-DMA, HLA-DRA, RPL4, REL, AFF3, EBF1, CD83, CD40, ZG16B, UBE2J1, CA12, GPR183, RUBCNL, FOSB, GAPT, NCF1, NAT1, SSPN, HERPUD1, S100A14, RPL12, HSP90AA1, RPLP1, CYP4Z1, BANK1, RPS27, STC2, HSPH1, CXCL14, LY9, SDC2, COX6C, CLDN7, S100A13, BASP1, RPS21, MARCKSL1, RPS25, RPL29, POU2AF1, METRN, ZBTB20, RPS18, LTB, CNFN, RACK1, TCF4, SLC39A6, MUC1, DEGS2, RPL27, UBB, DCD, IER3, CD24, MDK, COL4A4, HSPB8, LYN, EGR1, RPL34, HLA-DPA1, FCRLA, CCR7, SEMA3B, EMP2, TSPAN13, RPS6, RPL37, CCDC50, RPL10, RPL13A, BCL11A, PRDM2, RPS17, RNASET2, S100A1, RPS2, NR4A2, ELF3, SWAP70, CLDN4, PABPC1, GDF15, RPL35A, PIP, NFKBID, EEF1B2, HVCN1, HLA-DPB1, HLA-DRB1, ADAM28, RPS11, COBLL1, SMIM14, RPS23, RPL31, CXCR5, RPS9, RPS20, SKAP2, MARCKS, SPINT2, BLNK, HSPA8, RPL11, FHL2, FCMR, KDM4B, RPL38, SLC7A2, SPIB, CYBB, CD55, TAMALIN, RPS15, OTUD1, RPSA, CTSH, TBC1D9, RPL35, NIBAN3, ESR1, RPL5, TOMM7, WDFY4, P2RX5, PYDC1, UBA52, KRT8, ZBTB10, COL9A3, RPL15, LAPTM5, AGR3, HLA-DQA2, RPS8, EFNA1, TPD52, RPL19, FXYD3, IRF8, EGR3, EEF2, CD37, IER2, GNG7, RPL10A, RAB31, PKIG, BTK, CHD7, KRT19
Column: media-2.xlsx-imm_24-gene

Genes (247): LEPROTL1, NHERF1, HCST, CPNE7, UBA52, CD96, GIMAP4, LAPTM5, SPARC, TMEM50A, QPCT, THEMIS, PTGER2, CDC42EP3, LUM, HSP90B1, FXYD5, IFITM3, ELOVL4, STING1, LGALS1, ASPN, KRT19, OSTF1, CTSA, OSBPL8, CAPG, COL3A1, SH2D2A, S100A11, CISH, TMSB4X, FLT3LG, LPAR6, DSTN, LTC4S, PPP1CA, CD6, EEF1A1, CTSD, TNFSF14, TNFRSF25, CXCR3, CCDC107, CD4, STMN3, CD52, RAC1, SYPL1, GYG1, CTSL, CALM1, RPL28, UPP1, VAMP8, PPP1R18, CD3D, PPIA, CD82, LPCAT4, LDHB, SLC2A3, AZGP1, S100A4, PLEKHF1, SPSB3, TMBIM6, MYL6, MVP, CKLF, SCML4, CD40LG, FN1, IL2, COTL1, VIM, LDHA, RPL26, COMMD8, RGS16, P4HB, LPXN, DCN, ABHD13, SUSD3, SPOCK2, PLP2, CCR7, CXCL9, KRT7, EPHX1, SPP1, RPL7, EPHA1, PLEC, MGST1, OCIAD2, EMP3, MT2A, PPIB, TMEM200A, CD2, ARPC1B, MUCL1, IL9R, CD3G, MAGED2, CCR6, LTB, ENO1, IFITM1, AKR1C2, CCL20, COL1A1, ZYX, ITGA5, ANTXR2, CALHM2, PNP, FKBP11, LY6E, CXCR6, TNF, GMFG, RGS10, CYTIP, COL1A2, CTSB, MGAT4A, CD99, TBC1D10C, SRD5A3, RPLP1, KLRB1, ATP1A1, ANXA2, IL2RG, CIB1, ALOX5AP, PDCD4, CCR2, TIMP1, PGK1, CD48, ELK3, CORO1A, TNFSF13B, OXNAD1, RPL13A, FBLN7, LDLRAD4, GSTK1, CD58, MYL12A, MYL12B, DENND2D, ITM2B, IFITM2, S100A9, RPL35, SAA1, LCK, AHNAK, ACTB, IL4I1, RPS14, KDSR, SLPI, DHRS3, GIMAP7, PPP1R14B, ANXA1, SEPTIN1, RPS17, TPT1, GZMA, NCF1, FRMD4B, SH3BGRL3, RHOF, TC2N, IL7R, LAT, YWHAH, DAD1, PBXIP1, DPP4, COX6C, AQP3, SEC61B, CXCL10, LPIN2, BHLHE40, EMB, MT-ND4L, SELPLG, NMRK1, HSPA5, ALDOA, PCBP1, REEP5, LCP2, CLIC1, NUDT14, RPL38, ANXA5, RPL36A, PKM, DRAP1, B2M, CASP14, HOPX, EEIG1, LYZ, LGALS3, NQO1, TPM4, LAMP1, CD44, FHOD1, PDIA3, MID1IP1, STOM, RPSA, GPR183, PERP, PRNP, IL32, CDKN1A, THEM4, RPLP2, CSTB, S100A10, PIM1, HLA-B, SORBS3, CD3E, HLA-A, ARL6IP5, PLAAT4, SCGB2A2, CAMK4, PLAUR, TAP1, NDUFS5, S100A6, LCP1
Column: media-2.xlsx-imm_25-gene

Genes (228): PLD2, C12orf42, ITIH5, GNG8, NXNL2, SAMD4B, SYT15, HCST, FAM120AOS, ISX, NAT2, GEMIN4, GMFB, CYP2A7, FAT3, HDAC5, APOBEC1, RAD23A, S100A5, DDI1, DHRS7B, CASQ1, PSPN, S100A7, ARHGAP39, BIK, LIN52, AGPAT3, CCDC87, KLK7, USP3, ZNF668, LRRC52, MYO1E, ETV2, DHRS4, GLRX3, ARHGAP35, KCTD2, CTAG2, IGFALS, ZNF831, NTM, RNASE10, C1QTNF6, IRF5, SLC5A2, MAFA, GDF11, ZNF823, OR10H4, ERCC6L, KLHL11, MRPL11, TSKS, TAS2R38, PRMT3, LINGO3, FOSL1, MRGPRE, SLC22A9, ZNF648, CLCF1, RAC3, SLC7A10, ZBTB33, TSC22D1, EPHA1, ZNF780A, CHRNB1, BAMBI, SEMA6C, FUZ, IGSF23, CD163L1, S100A12, GNAL, TMEM72, TIMP1, UBE2A, DNAH3, FAM86B2, PLEKHG6, CCDC180, SIGLEC12, ATXN2, NPBWR2, GRAMD1B, AOC1, TOX, MAST3, OR13C4, DUOXA1, KLK8, SLC2A8, ASB2, THEM4, KXD1, S100A10, FCRL6, MMP11, RAB12, MAPKAP1, HSDL2, CDK2, NOXRED1, CAT, ZNF607, ELSPBP1, SBNO2, XKR7, HIRA, UBQLN4, WNT10B, TAC3, LASP1, CST9L, EMG1, TCIRG1, CXorf65, LARP6, HSD17B14, MYO3A, RORA, HOXC5, HEY1, JPH3, LPAR5, OGN, SIGLEC8, PRKAB1, KIAA1958, VPS37A, KRT13, E4F1, STRBP, RGS8, MKX, OSCAR, GSG1L, TC2N, RAD9A, SIRPD, RYR3, NPAT, DDN, PFKFB3, PGA3, CPT1A, PVR, ERLIN1, RNASE9, SH3BP1, NEFM, PGPEP1, ANKRD26, KDM2A, OR6N2, TTYH1, TMEM8B, ATP6V1G3, GAB4, FAM167A, ZBTB4, GNG7, SH3GL2, XPOT, HMGA2, CENPN, SEC14L4, DCLRE1C, PGF, DYRK4, CKMT1B, DKKL1, EIF2B2, KCNU1, DNAL4, SCO2, PSMA4, LILRA4, ZNF609, TRIM32, ADAMTS4, PENK, IFT81, C9orf152, ITGA8, ADAMTSL2, AVPR2, MEX3A, COPS7A, HSPA6, METTL3, PGLYRP4, C1QTNF8, GGT6, HORMAD1, WDR93, SAT1, EYA1, OR10G6, KIAA1210, VCPKMT, PUF60, MDM2, CNOT3, POLE3, DPRX, MBOAT7, PYROXD1, CUBN, FGF16, CLEC10A, SEZ6L2, AGTPBP1, COX10, REEP3, BSX, LETM2, SLC6A2, ITGB7, CATSPERB, NFE2, PPIAL4C, TMT1B, SIX6, SMG7
Column: media-2.xlsx-imm_26-gene

Genes (246): PLXNA2, MCAM, ZWINT, CADPS2, NPNT, TK1, MAGI1, NPR1, FSTL1, COX7A1, HOXD9, ITGA1, DCHS1, DBN1, GNG11, TSPAN12, CCDC85B, ETS1, RAPGEF5, RHOJ, WWTR1, CAVIN3, ARHGAP29, PPFIBP1, EGFL7, VWA1, CD320, HYAL2, EPAS1, TMEM204, ARHGAP23, CENPF, ERG, ECSCR, AFAP1L1, SPRY4, OLFM1, MYO1B, TCIM, APP, ENG, TSPAN18, GRB10, FILIP1, MALL, THSD7A, ADAMTS1, PDLIM1, YES1, TSPAN9, TUBB6, GPR4, EMP1, SOX7, BIRC5, SHE, NCKAP1, NNMT, TNS2, FERMT2, TYMS, ROBO4, MYH10, UBE2C, H2AZ1, HSPA12B, PALMD, RAI14, PCDH17, BCL6B, COL4A1, JAM2, TINAGL1, CRIP2, NOTCH4, ASPM, LOXL2, SOX18, FOXM1, TOP2A, TPX2, JAG2, TEK, SMAD1, A2M, HECW2, INSR, DOCK6, PTP4A3, SHROOM4, LIMS2, ID1, DIAPH3, SPARCL1, CPXM2, PLS3, CFI, HSPG2, CASKIN2, PXDN, MTUS1, PTMA, TM4SF18, SYNPO, CSRP2, PBK, PTPRM, APLNR, CNN3, DLGAP5, PODXL, FSCN1, SPRY1, DIPK2B, ARHGEF15, HOXD8, LMCD1, ELK3, ADAMTS4, SOX17, RAMP2, CALCRL, MKI67, ADGRG1, CD34, NR2F2, PTPRG, PTPN14, NOSTRIN, SMC4, RBPMS, ITGA6, HTRA1, AQP1, APOLD1, EPHB4, SPTBN1, TCF4, SHANK3, HMGB1, MSRB3, HEG1, PTPRB, NUCKS1, COL4A2, PRSS23, FKBP1A, EHD2, MMRN2, LDB2, PCDH12, CDH13, TSHZ2, PLVAP, NES, DUT, BCAM, SLCO2A1, F2R, ITGB1, PLCB1, CAV2, ADGRL4, PLPP3, PECAM1, NFIB, SEMA3F, PREX2, GJA1, SERPINH1, MECOM, CD93, DOCK9, IGFBP7, COL15A1, PCDH1, SNCG, S100A16, ZNF385D, S1PR1, CAV1, CD200, KDR, SYNE2, MYCT1, NOS3, RASIP1, ID3, ADGRF5, NHERF2, GTSE1, NPDC1, KANK3, CARHSP1, FLT1, CDKN3, TNXB, ADGRL2, CALD1, TIE1, TM4SF1, TUBB, ESAM, EMCN, SMC2, ADCY4, ADAM15, PLEKHG1, NUSAP1, NEURL1B, VWF, MCF2L, FAM107A, CAVIN1, SPARC, TUBA1B, ADAMTS9, CLEC14A, ECE1, RAMP3, COL18A1, LAMB1, CYYR1, FLT4, TJP1, PRC1, EMP2, JCAD, FAM167B, CD59, CLDN5, NID1, STMN1, DLC1, CDH5, LAMA4, ACVRL1, PRCP, FZD4, MAP1B, IGFBP4, CLSPN, PTPRK, LAMC1, ITM2A, LAPTM4B
Column: media-2.xlsx-imm_27-gene

Genes (240): ADIRF, ZG16B, MZT2B, MRPS33, MANF, BSG, BMPR1B, ZNF703, CD38, SELENOH, JSRP1, OS9, SEC63, TMEM147, SMIM22, REX1BD, PTGR1, LY96, ERGIC2, HAX1, TNFRSF17, CRABP2, CRIP2, AZGP1, BEX3, XBP1, RPN1, NDUFA11, SDC1, ATP6AP1, DNAJC12, IFI35, ATP5F1B, NAGK, CYC1, CSNK2B, TCIM, HM13, CFD, ESR1, SELENOF, DCXR, H2AJ, ERGIC3, RNASE6, APOE, CLDN3, STC2, AGR2, NHERF1, KRT8, GRN, ELP2, NPC2, CHID1, NDUFAF8, NDUFS6, NDUFC2, KIF22, DERL3, IER3, PLPP2, ERLEC1, UBE2J1, SIL1, MDK, SDF2L1, TIMM13, CRELD2, MLPH, TBC1D9, KDELR2, NME1, NDUFB7, MYL9, ICAM2, GPRC5A, IDH2, GPX1, MEF2C, FXYD3, LGALS3BP, FSIP1, NOP53, RAB1A, SSR4, GJA1, PECAM1, VKORC1, CLU, ANKRD28, MCRIP1, COXFA4L2, FAM174A, SRPRB, PHPT1, TAPBPL, ATF3, ATP5PO, TNNT1, IFNAR2, ITM2C, ATP5MC1, RBP1, PDLIM1, TMEM230, DNAJC1, SEC13, NANS, COPS9, COPZ1, TYMP, TXNDC11, SRARP, YIPF3, SLC44A1, MRPS30, ACADVL, SSR1, MRPL23, ELL2, TXNDC15, ATP5MF, ATOX1, NDUFB9, DCPH1, ATP5PD, YIF1A, SPAG4, NHP2, SURF1, NPY1R, ATRAID, CHPF, PDIA4, CCNC, CAV1, ATP5MC2, CHCHD10, RTN3, PSMB7, KRT18, RTRAF, ATP5PB, CGA, H2BC5, CNPY2, GADD45G, RAMP1, ELOC, METTL26, PRSS23, PSENEN, TMEM141, TRIR, ATP5F1A, TRH, TMED9, SELENOP, ANKRD30A, ELF3, ACTA2, TPD52, MGP, ATP5F1D, TUFM, CTSS, PRDX2, CLDN4, AFDN, KRT19, RHOB, SEL1L3, MYC, P4HB, TMED10, SLAMF7, NDUFA2, RNASEH2C, GSTM3, ATP5PF, SEL1L, SELENOS, AGR3, TECR, LAPTM4A, STARD10, NAA10, IGFBP7, FKBP11, TMEM205, MAGED2, RRBP1, LMAN2, DHRS2, POU2AF1, TSPAN13, ANPEP, TMEM208, TAGLN, CD9, LMAN1, SELENOT, RAC3, ARSA, MARCKS, SPINT2, COMMD3, SLC39A6, DNAJB11, LYZ, JCHAIN, CCND1, CST3, IFI27, TIMP3, NME3, TOM1L1, C19orf33, ALG5, EGR1, SELENOW, TSC22D1, PLPP5, QPRT, CD59, AKR1A1, GDAP1, NAXE, PRDX4, ATP5MC3, ANAPC11, MMP24OS, CREB3L2, EAF2, MZB1, TRIB1, CHPT1, GLUL, RPN2
Column: media-2.xlsx-imm_28-gene

Genes (235): TENM3, PODNL1, SLC24A2, POSTN, PALLD, ATP5MJ, SUGCT, IL20RA, RGS10, ATP1B1, ITGB5, GPC6, ARHGAP32, ADAM19, RAC3, BCAT1, DIP2C, CFAP410, DIO2, KRT7, CHPF, MOXD1, CAPG, IL16, GALNT10, ARHGAP28, TRIM59, ENPP1, KRT18, EPS8L2, CILP2, MRC2, KIF26B, ATP5MF, AZGP1, VMP1, CENPP, COL5A2, COL3A1, MTLN, CADM1, MMP2, ZFHX4, ZBTB47, KRT8, CMTM4, XYLT1, GALNT5, GAS1, LGALS1, SFRP2, B4GALT1, ZNF469, ATP10A, FASN, ADAMTS2, GREM1, SLC2A10, THBS2, ATP5MC1, ADAMTS16, PLPP4, PCDH7, TSTD1, SALL4, PLXNA3, MUC1, FHOD3, COL5A1, MAN2A1, ARMC9, DPYSL3, LUM, MMP11, RAB31, ANKH, SGCD, PXDN, FZD1, SGIP1, SNX30, NBL1, PDGFC, SCGB2A2, ST6GAL2, SLC38A5, KIAA0930, TMEM45A, FMOD, NBPF9, DOCK5, SYNDIG1, P4HA3, GXYLT2, PLXNC1, PTGFRN, EVC, MMP14, MXRA5, PLAUR, EDIL3, KDELR3, SLC41A2, ADCY7, P3H4, KRT19, LMO7, ASPN, CNTN1, RUNX1, CERCAM, DSG2, RIN2, ALDH1B1, HMCN1, MICAL2, LOXL1, COL11A1, ARFGAP1, CTHRC1, UCHL1, TRPS1, SULF1, SDC1, RUNX2, CREB3L1, MARVELD1, MUCL1, SMYD3, PTK7, PDE7A, SPINT2, THBS3, COL1A1, MTSS2, CNN2, EPHB3, COL12A1, PLAU, ROR2, TENM4, FN1, COL8A2, SPARC, SEMA3C, ADAM12, FNDC1, CTSK, COL6A2, COL8A1, CCDC74A, CDK14, ANTXR1, C1orf56, F13A1, LRRC15, NOTCH2, ALDH1L2, VDR, AEBP1, SCUBE2, CDKN2A, CILP, ATP5ME, PLXDC2, C1QTNF3, NBPF14, KLK4, SLC12A8, C1QTNF6, HTRA3, CCN4, P3H3, HEPH, PRDM6, KCND2, COL1A2, HSD17B6, RARRES2, FGF1, TIMP2, GPC1, BHLHE41, MBOAT2, BNC2, CDH11, ITGBL1, SLC5A3, DNM1, SMCO4, LRP1, FIBIN, TNFRSF19, PTPRF, MATN3, ATP5F1E, TIMP3, ATP5MG, SPON1, COL6A3, ITGA11, ANKS3, PYCR1, VCAN, COL10A1, GJB2, INHBA, COL6A1, SLC7A8, TTC3, SERINC2, CRABP2, NKD2, SCARF2, ALDH18A1, PTPRD, ERBB2, MFAP2, SH3PXD2A, NOX4, SELENOM, NTM, BEND6, GPC4, CMTM3, APOBEC3C, KIAA1217, SPOCK1, SEPTIN11, GLIS2, STEAP2, MEGF6, LOX, COL16A1, PTPRU
Column: media-3.xlsx-strom_0-gene

Genes (238): CTSK, TENM4, COL6A1, PLAU, WNT5B, CCL11, APBA2, GPC6, CST2, MOXD1, POSTN, SPOCK1, SLITRK4, COL3A1, MFAP2, BEND6, FAT3, COL5A1, SFRP2, COL1A2, MICAL2, COMP, FZD2, KANK4, CXCL9, NTM, TRIM59, RCN3, PTGFRN, EPYC, PDGFC, COL1A1, TENM3, TNFRSF19, FOXF2, KIF26B, CEMIP, ARSL, COL8A2, TSKU, EDIL3, FAP, ADAMTS2, ST6GALNAC5, KLK4, ACKR4, PRICKLE1, MMP3, P4HA3, ENC1, CLMP, LOXL1, FRMD6, AZIN2, COL10A1, DRD4, COL8A1, RARRES2, TMEM200A, LUM, BHLHE41, SLC1A3, NUDT10, LMO7, CREB3L1, TBX5, SDC1, FIBIN, FN1, MMP11, C1QTNF3, SCT, SUGCT, C3orf80, PDPN, ALDH1B1, CERCAM, IGFL2, RGS4, EVI2A, CNN2, NKX3-2, GJB2, SPON1, KIAA1549L, COL6A3, COL5A2, PTK7, ENPP1, P3H3, TNFSF13B, WNT2, RORB, MXRA8, HS3ST3A1, LRRC17, OLFM2, PLPP4, AEBP1, EYA2, INHBA, COPZ2, GLRB, ROR2, CMKLR2, SGIP1, GALNT1, APELA, KIAA1755, NOX4, OXT, PCDH7, RUNX2, VCAN, GRP, SLC38A5, HSD17B6, ST6GAL2, COL24A1, ZNF469, CYS1, MMP13, CTHRC1, VSNL1, MATN3, GPX8, NRG1, TMEM119, CCN4, PPEF1, KDELR3, FZD1, SYNDIG1, DEPDC7, PYCR1, TNFAIP6, PRDM6, CNTN1, PTGER2, HTRA3, EVA1A, SORCS2, CLEC11A, SLAMF8, WNT5A, TNN, TNFSF4, RAMP1, RAB31, GREM1, ARSI, NALCN, RGS17, NKD2, ALPK2, FHOD3, VDR, KCND2, SLC12A8, UBE2QL1, LRRC15, LTBP2, NRK, MEGF10, ALDH1L2, LAMP5, NBL1, THBS2, ITGB5, GLIS2, CST1, SRPX2, SALL4, PTPRD, FNDC1, ITGBL1, ASPN, COL11A1, TM6SF2, OTULINL, C5orf46, CORIN, EVC, OMD, ISM1, NEGR1, SPOCD1, GALNT5, ADAMTS12, ADAMTS16, NINJ2, SCARF2, SLC24A2, CXCL11, ADCY7, RASL11B, CDH11, F13A1, DIO2, ITGA11, PLXNC1, ZNF668, CDKN2A, PLXDC2, SCUBE2, MXRA5, ANTXR1, C1QTNF6, MMP7, ADGRB2, MMP14, GLT8D2, COL16A1, CHPF, CHRNA1, ISLR, SGCD, FST, COL12A1, STRA6, SMCO4, F2RL2, PODNL1, DERL3, FGF1, RFLNA, CDKN2B, SCG5, CILP2, ZNF365, GXYLT2, CILP, GLIS1, ADAM12, SULF1, IL20RA, CYP26A1, HHIPL1
Column: media-3.xlsx-strom_1-gene

Genes (248): ETS1, DENND3, NR5A2, FOLH1, ZNF467, STC1, CD200, CASP10, LY6H, DGKD, ADAMTS7, ABCG2, CPNE5, KCNK5, MYO10, EFNA1, TSPAN18, TMEM255B, JCAD, NOTCH4, RNASE1, PRKCH, FLT4, ADGRG1, CYYR1, INPP5D, THSD1, TSPAN13, ITGA2, SCAMP5, LPAR6, PTPRB, TCIM, CHST1, EDNRB, FRMD4B, ALPK3, TBXA2R, SCN4A, BTNL9, MTSS1, TNFRSF4, HS3ST1, PALD1, SHANK3, APLNR, IVNS1ABP, ABI3, GIPC3, N4BP3, PLCB1, SHROOM4, LRATD1, DGKE, P2RY6, PDE2A, TMC7, SOX18, COL4A1, PITPNM2, NOVA2, PPP1R13B, HOXD9, CCM2L, KCNQ1, ADGRL4, FGD5, FUT1, SLCO2A1, ELFN1, ST6GALNAC3, PLEKHG5, TEK, PREX1, PODXL, HLX, RAPGEF1, FGF12, ZNF366, GRB10, FCN3, RBP7, KANK3, PCDH12, FLT1, BDKRB2, SH3TC1, GABRD, DACH1, CA2, NHERF2, CD1D, CSGALNACT1, CD34, JAG2, RAPGEF4, HOXD10, NETO2, ARHGEF3, GSDMC, ARAP3, RASAL3, ST8SIA4, ABCB1, STAB1, RAMP2, TMEM233, CALCRL, VWA1, DYNLT5, ARHGEF15, STARD4, ITGA6, SFMBT2, INSR, DISC1, ADGRF5, SPOCK2, TIE1, SOX7, MPZL2, PLXNA2, GPIHBP1, GRPEL2, COL13A1, NOS3, SOX11, LYN, TMEM88, SLC52A3, HYAL2, LRRC8C, CXXC4, TMCC3, CD93, PLVAP, INHBB, TAL1, DOCK9, ROBO4, DOCK4, ESM1, VASH1, P2RY8, CD300LG, GNG7, KIF26A, GALNT18, KCNE3, ADCY4, SPAAR, PIK3C2B, MYCT1, CDA, EGFL7, EXOC3L2, ITGA9, DIPK1B, MCF2L, PCDH17, SCARF1, HAPLN1, SPTBN5, SEMA6B, RAMP3, TM4SF18, KCNN2, ARHGAP27, TNK2, GRAP, CDH5, RUNDC3B, TIPE1, FMNL3, CDYL2, MMRN2, PLXND1, KLHL6, VWF, ARHGAP31, ST3GAL6, NRCAM, SH2D3C, RASGRP3, RASIP1, CLIC5, HSPG2, TBCD, EXOC3L1, SPRY4, BCL6B, PROSER2, KCNN3, DIPK2B, HIP1R, MGAT4A, FAM167B, PECAM1, SEMA3F, CLEC14A, HECW2, DOCK6, PTPRM, MMP15, KDR, AFAP1L1, AFDN, EHD4, ELK3, IRAG2, PLEK2, ACE, ADAMTSL2, P2RY1, MAGI1, F2RL3, RAPGEF5, USHBP1, ENG, NRROS, EFNB2, APLN, JUP, LRRC4, ABCG1, CRACDL, DUSP6, NPR1, DENND11, PDGFB, DYSF, SGK1, SCHIP1, EPHB4, CDH13, DLL4, TP53I11, CAPN11, TNFRSF25, LMO2, COL21A1, CASKIN2, CEMIP2, ESAM, EMCN, SH2B3, CHD7, NOL4L
Column: media-3.xlsx-strom_2-gene

Genes (244): ABLIM1, ICAM4, SYNGR2, DIPK2B, FAM107A, CPVL, CLU, MYRIP, PALMD, ERG, PTAFR, MLPH, ABCD4, PLVAP, TNFRSF1B, STAB1, IL15, KLHL3, CRTAC1, SERPINF2, TSPAN7, CNTNAP3B, SLCO4A1, CLIC2, DACH1, SNCA, LHX6, SYT15, CCDC178, PLCXD3, MAOA, ETS2, NPR1, LPCAT4, SCN3B, MPZL2, MALL, ITGA6, FOXC1, PTK2B, CTSC, DNASE1L3, PCDH19, C21orf91, PECAM1, HLA-DQB1, TESC, C6orf141, HLA-DQA2, ABCB1, TNFRSF10D, CD74, C1orf115, EPB41L3, SCN1B, HAPLN3, MGAT4A, PIM3, MMRN2, IL1R1, DENND2D, RPGR, CNTNAP3, SH3BGRL2, ABLIM2, CORO2A, CAVIN2, HLA-DQA1, ITGB4, ELOVL7, CPXM2, LRRC1, MID1, RASSF9, NOSTRIN, TSPAN1, SCARB1, MATN2, DUSP23, HOXD1, LRATD2, RAPGEF3, SH2B2, HLA-DMA, BIRC3, MEOX1, TRPM6, MYO5C, TMEM273, IL6, ST6GALNAC1, ITPKC, ADD2, TPO, SLC8A1, MEOX2, FAM124A, CLEC7A, SNCG, PLEKHA7, TGFBR3, RND1, LCN6, RAB3C, HRCT1, TACR1, EDN1, SPATA6L, SOCS2, RCAN1, TRABD2B, NR5A2, TPD52L1, TSPAN12, FAM241A, NPDC1, PDLIM1, CDKN3, C7, YPEL2, RASA4, OLFM1, IL33, PKP4, TM4SF1, CNR1, VWF, CDC42EP3, SELP, SNAP25, MET, CALML4, RALGAPA2, CYTH1, G0S2, C2CD4B, SNTG2, ADAM23, EVA1C, TMTC1, BACE2, EMCN, ASB9, PDE2A, CEMIP2, ICAM1, ST6GAL1, ANKRD29, CPLX1, GABRA2, TMEM70, HLA-DOA, CCL23, HLA-DPB1, ADAMTS18, CLEC1A, ADAMTS9, TMTC2, AQP1, RNF125, SELL, GIMAP8, HLA-DPA1, ADM5, ACKR1, CCL14, CCSER1, SEMA3E, TIAM1, EBF3, GNA14, FAM171A1, FLI1, ARFGEF3, SEMA6A, GIMAP7, SAMD5, RNASE1, MMRN1, CCRL2, LRG1, ZNF267, AVPR2, TLL1, TMCC3, PRCP, KIF19, NCOA7, ZNF385D, MRTFB, HLA-DRB5, CADM3, CFI, PDK4, GIPC2, CIITA, TNFRSF10A, LIFR, PLCB4, ARL4A, HLA-DRB1, CSF3, CCDC69, GPR146, SELE, CYSLTR1, HLA-DRA, SLC25A25, HLA-DMB, TMEM255B, TTC39A, CNKSR3, B3GNT3, TBC1D30, NFKBID, HLA-DQB2, SLCO2A1, SLC7A1, CD79B, CYTL1, CCDC68, SYBU, ENG, FAM110D, MFNG, CDH26, MCTP1, CMIP, GIMAP6, SLC1A1, IL3RA, COL17A1, CSF2RB, RHOJ, SLC10A6, CYYR1, DOC2B, RAMP3, RHOU, ADGRG6, ADRB2, ICA1, CTTNBP2, SPNS2
Column: media-3.xlsx-strom_3-gene

Genes (245): WTIP, OR51E2, TMEM38B, FOXC2, C3orf70, NCKAP5, RGL3, CDH6, MT1M, ASB2, ENPEP, SPEG, SCN4B, ARHGEF10L, CNGA1, MCAM, CLMN, MOCS1, ANGPT1, SORT1, NTN4, DES, MYLK, PI15, MT1A, KIAA0040, LBH, SCN3A, SNTA1, SEPTIN4, JPH2, ANGPT4, S100A3, SGCA, CSRP2, GPR20, AKAP6, PIP5K1B, GRIP2, HEYL, PLCE1, MRGPRF, SUSD5, SEMA5B, CKMT2, DPY19L2, ACTC1, MAP3K20, DAAM2, RASL12, ISYNA1, NTRK3, GUCY1A1, IL17B, CDK18, CKB, SOX6, RYR2, NIBAN1, HIGD1B, NMNAT2, RGS6, LDB3, LRRC4B, RRAD, GUCY1B1, RAB6B, FBXL13, CABP1, NET1, CAP2, FOXS1, C11orf96, C1QTNF2, ADAP2, NPNT, ECRG4, CCDC3, TAGLN, PTGIR, CNN1, ZFHX3, GPAT2, SOX5, UBA2, MAPRE2, HSPB8, NFASC, SORBS1, PPP2R2B, PDE1B, DBNDD2, ATP1B2, HRH2, CD4, TBX2, POPDC2, SLC8A1, GPRC5C, CACNA1H, FHL5, LTBP1, SPTB, CPM, SBSPON, SLC38A11, MYOCD, TRNP1, CRIP1, ACTA2, TIPE3, COX4I2, AVPR1A, S100A4, RERGL, ID4, ACAN, LGALSL, RCAN2, GLDN, LGI4, PRPH, SLC6A9, CSRP1, FRMD3, ADIRF, ATP1A2, MICAL1, RCSD1, WFDC1, MAP2, ITIH3, CTNNA3, KCNK3, KCNAB1, CYFIP2, ITGA7, ADCY5, EBF2, ITGA3, RNF150, RGS5, PTK2, DTNA, JAG1, LMOD1, KCNMB1, PPP1R14A, HRC, ARHGAP42, SEPTIN5, EPHA3, PHLDA2, MAP3K7CL, PPP1R12B, MYOM1, NTF3, PLEKHG3, RASL11A, DOCK8, HACD1, OAZ2, PTP4A3, CSPG4, ODAD3, TTLL7, CASQ2, LRRC10B, ZNF331, DACT3, NUDT4, DMD, LINGO1, HTR1F, AKAP1, MYL9, SORBS2, GJC1, TRPC6, HSPB2, TPPP3, TINAGL1, HEY2, CACNB2, MFGE8, EFHD1, SYNPO2, KLHL23, KCNA5, SERPINI1, DSTN, C1QTNF1, ADGRL3, LAMA3, ADCY3, RAB20, ENTPD3, RERG, AJUBA, MYH11, USP2, LIN7A, MARK1, FADS3, NGF, ARTN, SOD3, FAM107B, ADRA2A, NRIP2, EDNRA, AOC3, SYNM, PDGFA, SSTR2, NRGN, EGFLAM, COXFA4L2, MTHFD2, PDE5A, DGKG, INPP4B, SLIT3, PDE3A, CRYAB, PGF, RASGRP2, TMEM74B, IRAG1, NOTCH3, PPM1L, FRK, FRZB, NPY1R, RBPMS2, EGFL6, OR51E1, WNT6, PARM1, PLN, MYOZ1, NTRK2, TPM2, RBM24, ACTG2
Column: media-3.xlsx-strom_4-gene

Genes (245): NME2, ARL4A, UBALD2, NPR1, ARRB1, GIMAP4, HLA-DMB, RPL17, LYN, CADPS2, SHE, GARRE1, RNASEK, UPP1, SOX18, IVNS1ABP, CASP10, LMO2, FAM167B, GIMAP7, DUSP6, LPAR6, GMFG, HEY1, PKP4, TMEM44, GIMAP2, C1orf115, FLI1, ID1, CDA, EHD4, RBM4, JUP, CD79B, CRIP2, GNG11, TUBA4A, RND1, MAGI1, ANXA2R, H2AC6, FRMD4B, CHCHD7, TLE4, DUSP2, PPP1R13B, EGFL7, TIPE1, NPDC1, LTC4S, MECOM, CASKIN2, SEMA6B, SINHCAF, HYAL2, AP1S2, TSPAN13, ICA1, RAPGEF3, TSPAN7, MYCT1, SCARF1, ITGB4, SARNP, CPLX1, TPD52L1, MT-ND2, NOVA2, MEOX1, FKBP1C, PLCB1, NHERF2, RASIP1, EXOC6, DOCK6, STAB1, FABP5, PRKCH, ETS1, SNAI1, RASGRP3, CITED4, CTTNBP2NL, HHEX, EFNA1, GPR146, CSGALNACT1, ERN1, PALMD, VWA1, GATA2, PTPRN2, RPL36A, TAMALIN, MLKL, PITPNC1, GIPC2, FAM110D, CCM2L, GFOD1, TMEM255B, PIK3C2B, CHD7, GIMAP6, DIPK2B, MFNG, SMAD1, HLA-DQB1, PLEKHF2, MRPS24, ADCY4, PRKD2, RAMP2, KANK3, MCTP1, RBP7, TM4SF18, ROBO4, TMCC3, CD74, CDC37, SEMA3F, MAP3K11, HSPA2, CARD8, DUSP23, AIF1L, SOX17, GIMAP8, AFDN, SGK1, JARID2, SMAD7, TAF1C, SH2D3C, SOS1, ARL15, HCLS1, ICAM2, ITGA6, RAB4B, GALNT18, PIK3R3, TMEM88, ADGRG1, OCIAD2, STMN1, JPT1, RNF125, LAMA5, PNP, PPARG, RGCC, TPM3, NRARP, BCL6B, PARVB, ERG, PREX2, FBXO31, RASSF3, GIMAP1, CCDC85B, ZNF467, CALCRL, RALGAPA2, RUNDC3B, RGS3, ADGRL4, PLCG2, HOXD9, PLK2, ADAM15, CARD16, MSL3, FCHSD2, NOSTRIN, ARAP3, ARHGEF15, BACC1, S1PR1, HEXIM1, CD34, HLA-DRB5, SOX7, SPP1, RELL1, PKN3, LGALS9, SPNS2, ELK3, GIT1, FGD5, TSPAN15, SEC14L1, SHROOM4, PDE2A, RAMP3, PIM3, DOCK9, FKBP1A, MGST2, KRT8, RAPGEF5, SVIP, HLA-DMA, LRMDA, KRT18, AFAP1L1, FABP4, ARGLU1, GRB10, TBCD, H1-4, ARHGAP18, LYL1, H1-2, ABI3, CLEC1A, DYSF, IPO11, CD320, THSD7A, CDH5, NUDT14, SH3BGRL2, PPP1R10, CCDC69, VAMP8, ETS2, NOS3, CYYR1, GPS2, ABLIM3, TIE1, ECSCR, UBE2V1, ZNF608, MGAT4A, WDR74, RNASE1, HES1, ELMO1, CRYBG3
Column: media-3.xlsx-strom_5-gene

Paper: PMC11952505 (part 4 of 5)
